Paper: PMC12284786
Gene lists read by software from the paper's tables and supplementary files (Rummagene). Names were converted to human gene symbols, whatever the organism studied; row order is not kept.

Column: mmc2.xlsx-Supp_Table_2-Unnamed_2
Genes (21): KRAS PIK3CA BRIP1 BRCA1 CDK12 BRCA2 MLH1 KIT AR ATM CHEK2 NRAS FANCA AKT1 ESR1 ERBB2 PALB2 FGFR2 FGFR3 PTEN FANCL
